Paper: PMC12610150
Gene lists read by software from the paper's tables and supplementary files (Rummagene). Names were converted to human gene symbols, whatever the organism studied; row order is not kept.

Column: ijms-26-10512.nxml-Table_3-Target_Epitope
Genes (7): CD19, CD22, CD33, CD38, CD52, SLAMF7, TNFRSF8
